Paper: PMC6050194
Source: Rummagene, which extracts columns of genes from supplementary tables. Genes are given as human symbols even where the study used another organism, and not in the table's order.

Column: bsr-38-bsr20180410.nxml--Haplotype
Caption: rs11576175 and three SNPs of SIRT1 gene (rs16924934, rs2273773, and rs3818291). As shown in **Table 5**  Haplotype analysis of CTSS and SIRT1 polymorphisms in COPD and control groupsrs12068264|rs11576175CATGCGrs16924934|rs2273773|rs3818291ATAACGGTGATG
Genes (5): GGT1, DOCK11, TG, CTSG, ATM
